Paper: PMC4872073 (part 1 of 4)
Gene lists read by software from the paper's tables and supplementary files (Rummagene). Names were converted to human gene symbols, whatever the organism studied; row order is not kept.

Column: supp_gkv1528_nar-02930-x-2015-File004.xlsx-Table_S2A-CREB1_Target_Genes
Caption: SUPPLEMENTARY DATA
Genes (352): ABCC1, ABHD2, ABLIM1, ACER2, ACTR2, ACVR2A, ADA, ADGRV1, AEBP2, AGPAT4, AHNAK, AHNAK2, AHR, AK4, AKAP13, AMPD3, APOBEC3B, ARG1, ARHGAP21, ARID1B, ARID2, ARID5B, ARRDC3, ARSB, ATL2, ATN1, ATP1B1, ATP2B1, ATP8B2, ATXN1, ATXN3, BAZ2B, BBX, BCL11B, BCLAF1, BCOR, BMPR1B, BRD3, C14orf132, C1RL, C5orf15, C6orf120, CA12, CACNA1H, CALCRL, CAMKK2, CANX, CCDC91, CCNI, CCNK, CD74, CDK6, CELSR1, CHD3, CHRD, CIP2A, CKS1B, CNGB3, CNKSR3, CSNK1A1, CTBP2, CTDSP2, CTDSPL2, CTTNBP2NL, CYFIP2, CYP4V2, DCAF7, DGKB, DHX29, DIDO1, DIP2B, DIPK2A, DLG5, DNAH5, DNAH8, DOCK10, DPYSL2, DPYSL5, DRC7, DTL, DYNC1H1, DYNC2I2, E2F7, E2F8, EBPL, EGFR, EIF4EBP2, EMB, EML4, ENPP3, ETV1, EXPH5, EXTL3, FBXO15, FBXO21, FOXK1, FOXO1, FOXP1, FRY, FXR1, GAB1, GAL, GASK1B, GEMIN5, GFRA1, GINS2, GINS4, GLCE, GNAQ, GOLM1, GPAM, GRAMD4, GSE1, GTF3C1, H2AC11, HCFC1, HDX, HECTD2, HGD, HNRNPA3, HOOK1, HOXB5, HS2ST1, HSD17B12, HSPG2, HTT, HUWE1, IDE, IGF1R, IGFBP7, ILF3, INO80D, IPMK, ITGA2, KCNJ3, KCNQ5, KIF3C, KITLG, KLF10, KMT2E, KMT5B, KSR2, L3MBTL3, LARP1, LBR, LETM1, LIMD1, LPGAT1, LPP, LRBA, LRIG3, LRP5, LUZP2, LY6E, MACF1, MAP1B, MAP2K6, MAP3K20, MAT2B, MED13L, MEX3B, MIB1, MIPEP, MKI67, MMD, MMP16, MND1, MTAP, MTFR1, MTMR12, MTR, MXRA7, MYC, MYO10, MYO6, MYRF, NAA30, NAALADL2, NCAM2, NCAPG2, NCSTN, NECTIN1, NEDD1, NEDD4L, NEIL3, NETO1, NFE2L1, NFE2L3, NFIB, NKAIN1, NMNAT2, NR1D2, NRARP, NRP1, NUAK1, NUDT12, NUF2, NUP160, OPRK1, ORC1, PABPC1, PAK3, PBX1, PCDHB16, PDE4D, PDZRN3, PEG3, PHTF2, PIK3R1, PLCB4, POC1A, PODXL, PPP1R9B, PPP2R1B, PREX1, PRR12, PRRC2B, PRTG, PTCHD4, PTGFR, PTMA, PTP4A1, PTPN4, PUM2, PXDN, RAD21, RALGAPA2, RBM47, RDH10, REEP3, RFC3, RFX3, RICTOR, RIN2, RMI1, RNF125, RNF169, RNF213, RNFT2, ROBO1, RORA, RPS6KB1, RREB1, SACM1L, SBF2, SBNO1, SCAI, SEH1L, SEMA4D, SERINC5, SETBP1, SETD1B, SETX, SFRP1, SHANK2, SHCBP1, SHROOM2, SHROOM3, SIM2, SLC12A2, SLC16A7, SLC19A2, SLC1A1, SLC24A1, SLC25A15, SLC25A24, SLC29A3, SLC38A1, SLC6A17, SLC6A20, SLC7A11, SLC7A5, SLITRK3, SLX4IP, SMAD4, SMNDC1, SMPDL3A, SOBP, SORL1, SPIN4, SPRED2, SPTB, SREK1, SRGN, ST7, ST8SIA4, SYNC, SYT4, TAFA2, TANC1, TBL1XR1, TBL1Y, TCF7L2, TENM2, TENM4, TET2, TFF3, TGFBR2, TGIF1, THADA, THSD7A, TIMMDC1, TJP1, TK1, TLE3, TMEM123, TMEM176B, TMEM181, TMTC4, TNFAIP2, TNFRSF11B, TNFRSF19, TNRC18, TOMM20, TP53BP2, TPPP, TRAPPC10, TRIM68, TRIQK, TRMT1L, TRPS1, TTN, TXNIP, USP24, USP7, VPS13C, VPS13D, VWF, WNK2, XBP1, XPO4, YES1, ZBBX, ZCCHC2, ZDHHC17, ZFHX3, ZMAT3, ZMIZ1, ZMYND8, ZNF217, ZNF33B, ZNF43, ZNF516, ZNF608, ZNF618, ZNF644, ZNF648, ZNF721, ZNF800, ZNF827, ZRANB2, ZWINT

Column: supp_gkv1528_nar-02930-x-2015-File004.xlsx-Table_S2A-Unnamed_1
Caption: SUPPLEMENTARY DATA
Genes (309): ABAT, ABCA5, ABHD3, ACAA1, ACSL1, ACSL3, ADCY9, ADRB2, AKTIP, ALDH1A3, AMOTL2, ANGPTL6, ANKH, ANKRD30B, ARAP2, ARHGAP27, ARHGEF16, ARHGEF26, ARSA, ARTN, ASB13, ATG16L2, ATP5MG, BAIAP2, BAMBI, BARX2, BCAR1, BIK, BTNL9, CACNA1B, CACNA2D2, CADM2, CAMK2B, CAND1, CAPRIN2, CBLN2, CCNH, CD34, CD82, CDH26, CEBPB, CEBPD, CEMIP2, CHCHD2, CHMP2B, CHMP4B, CIMAP1B, CITED2, CLU, COL18A1, COL5A2, COPRS, CORO2A, COX7B2, CP, CPLX1, CPPED1, CPQ, CREM, CSGALNACT1, CXCR4, CXXC5, CYB5R3, CYP26A1, DAB1, DCUN1D5, DDX60, DEGS1, DIO3, DMAC1, DMAP1, DNAJB5, DPF1, DTNA, DUSP3, ECHDC3, EEPD1, EFHD2, EFS, EGLN3, EIF1B, EIF6, ELP4, EMC10, EMILIN3, ENGASE, ENTPD8, EVA1B, EVI5L, EXOC4, EYA2, FAM20C, FARS2, FDX1, FIG4, FLYWCH1, FTCD, FYRD1, GADD45A, GADD45G, GATA6, GLYATL1, GMPR, GNB2, GNG7, GPC6, GPT, GSC, H2AC6, H2AJ, HELZ2, HINT1, HLA-A, HPN, HSF4, HSPB8, ID3, IDI1, IDUA, IFI44L, IFNGR1, IGFBP3, IGSF5, IL4R, IMMP2L, INPP5A, IQGAP2, IRAK2, ISCA2, ISG20, IVD, JADE2, JAKMIP3, KAZN, KCNG1, KCNMA1, KIAA0513, KLF6, KLHDC8B, KLHL17, KSR1, LACTB, LARGE1, LEPROT, LIMCH1, LLGL2, LRFN4, LYPLAL1, MAP3K14, MAPK12, MAPRE2, MCF2L, MCTP1, MEAK7, MEGF10, MEGF6, METRN, MGMT, MICALL2, MLYCD, MOSPD2, MPDZ, MPP3, MRPL1, MRPL39, MRPS23, MSRB3, MTMR9, MUS81, MVK, MX1, MYL9, MYO15B, MYRIP, NADK, NANS, NDUFA10, NDUFB2, NDUFS4, NDUFV2, NECAB3, NFIL3, NHERF1, NIPAL1, NUDT18, OSBPL5, P3H2, PARK7, PCSK5, PELI2, PEX14, PGBD5, PGM2, PIK3CB, PINK1, PLA2G4A, PLA2G4F, PLCG2, PLCH2, PMAIP1, POLD4, PPFIBP2, PRDM4, PRKCA, PRPF19, PTK6, PTPN21, RAB24, RAI14, RAP1B, RAP1GAP, RASEF, RASSF2, RELN, RET, RETREG1, RGS10, RHOD, RHOV, RMDN3, RNF114, ROGDI, RORC, RPL38, RPS12, RPS13, RPS21, RPS29, RPS6KA2, RRS1, S1PR3, SCNN1D, SELENBP1, SELENOP, SEMA6A, SESN2, SGK1, SH3TC1, SIK1, SIRAL2, SIRT6, SLC25A30, SLC30A1, SLC38A11, SLC75A1, SLC7A2, SMAD6, SMIM20, SMIM29, SMUG1, SNX11, SNX25, SNX7, SPON2, SPSB2, SREBF1, ST6GALNAC5, STARD5, STN1, STX18, SUCLG2, SYNGR2, SYNM, TACC1, TAOK3, TBX15, TBX3, TDRD7, TERF2IP, TESC, TFAP2A, THSD4, TLR3, TMC6, TMCC1, TMED3, TMEM158, TMEM179, TMEM18, TMEM184A, TMTC2, TNFRSF10D, TNFRSF14, TNFRSF1A, TNFRSF25, TNIK, TNIP2, TOM1L2, TOMM7, TRADD, TRAM1L1, TRANK1, TRNT1, TSPAN4, TSPAN9, TSPO, TWIST1, TXNL4A, TXNRD2, TXNRD3, UPK3A, UPP1, USP25, UST, VAMP3, VEGFA, VPS33B, ZNF700, ZNF787

Column: supp_gkv1528_nar-02930-x-2015-File004.xlsx-Table_S2A-Unnamed_2
Caption: SUPPLEMENTARY DATA
Genes (1033): AASDHPPT, ABCA1, ABCD3, ABI2, ABLIM1, ACAP2, ACBD7, ACSL4, ACTR2, ACVR1, ACVR2A, ADAM10, ADAMTS6, ADGRG6, ADGRL1, ADGRV1, ADM2, ADNP2, ADPRHL1, AEBP2, AFF4, AGO2, AGPS, AHCTF1, AKAP11, AKAP9, ALG10, ALG11, ALG9, ALMS1, AMER1, AMFR, ANKFY1, ANKRD12, ANLN, ANP32A, AP3D1, AP5M1, APC, APOBEC3B, APOLD1, APOOL, APP, APPBP2, APPL1, AQR, ARFGEF2, ARFGEF3, ARHGAP21, ARHGEF12, ARHGEF2, ARHGEF38, ARID1A, ARID2, ARID4B, ARID5B, ARL2BP, ARL5A, ARL5B, ARL6IP1, ARL6IP6, ARPP19, ARRDC3, ARRDC4, ARSB, ASAP2, ASCC3, ASH1L, ASPM, ASXL2, ATAD2, ATAD2B, ATF1, ATF2, ATF6, ATL2, ATL3, ATM, ATP11A, ATP2A2, ATP2B1, ATP6AP2, ATP6V1C1, ATP6V1H, ATRX, ATXN1, ATXN1L, ATXN3, ATXN7L3, AURKB, B3GALNT2, B4GALNT1, BACH1, BAG2, BAZ2B, BBX, BCL11B, BCL9, BCL9L, BCLAF1, BCOR, BDP1, BFAR, BIRC5, BIRC6, BLTP3A, BMP6, BOD1L1, BPTF, BRCA1, BRCA2, BRD1, BRD4, BRWD1, BSN, BUB1, BUB1B, C12orf76, C18orf54, C1D, C5orf15, C6orf120, CALCRL, CALM2, CALR, CAMSAP1, CANX, CAPRIN1, CAPZA1, CBFB, CBL, CBLL1, CCAR1, CCDC126, CCDC91, CCNB1, CCNB2, CCNC, CCND1, CCNI, CCNK, CCNT1, CCSAP, CCT6B, CD164, CD74, CDC20, CDC25B, CDC25C, CDC27, CDC42SE2, CDC50A, CDC73, CDCA2, CDCA8, CDK1, CDK12, CDK5RAP2, CDKAL1, CDKN3, CENPA, CENPE, CENPF, CENPI, CENPU, CEP128, CEP20, CEP44, CEP55, CEP57, CEP97, CERK, CFAP263, CGGBP1, CHD1, CIP2A, CIT, CKAP2L, CKS1B, CLASP1, CLCN4, CLDN12, CLIC4, CLOCK, CMTM4, CNOT6, CNOT6L, CNOT7, CNTRL, COL4A2, CPD, CPT1A, CREB1, CREB3L2, CREBL2, CREBRF, CRMP1, CSF3R, CSNK1A1, CSNK1G1, CSNK1G3, CTCF, CTDSP2, CTDSPL2, CTNND1, CTSK, CTSV, CUL3, CXADR, CYFIP2, CYP4V2, CYTH4, DBF4B, DCAF17, DCAF7, DCP2, DDIAS, DDX21, DDX6, DELE1, DENND1B, DENND4C, DEPDC1, DEPDC1B, DGKE, DHX40, DIAPH3, DIDO1, DIPK2A, DLG5, DLGAP4, DLGAP5, DMXL2, DNAH5, DNAJB4, DNAJC3, DNAL4, DNMT3A, DOCK6, DPAGT1, DPH3, DPY19L4, DPYSL2, DSP, DST, DTD2, DUSP19, DYNC1H1, DYRK1A, DYRK3, E2F7, EBAG9, ECPAS, ECT2, EDEM3, EEF2, EGFR, EHF, EHHADH, EIF1, EIF4EBP2, ELMOD2, EMB, EML4, EML5, EMSY, ENAH, ENOX2, EP300, EP400, EPCAM, EPG5, ERC1, ERCC4, ERI2, ERO1A, ESCO2, ESPL1, ESYT2, ETNK1, EVC, EWSR1, EXPH5, FANCD2, FBXL20, FBXO21, FBXO30, FEM1C, FGF13, FKBP9, FKTN, FMR1, FN1, FNDC3A, FNDC3B, FOXJ3, FOXO1, FOXP1, FOXRED2, FRS2, FUBP1, FYTTD1, FZD3, G2E3, G3BP2, GAB1, GAB2, GABARAPL2, GABPA, GABRB3, GALNT7, GAN, GANAB, GATAD2B, GBA1, GDAP2, GFPT1, GGH, GINS1, GLCE, GLG1, GLP1R, GMCL1, GMFB, GMPS, GNA13, GNB1, GNPNAT1, GNPTAB, GOLGA1, GOLGA3, GOLGB1, GOLM1, GOLPH3L, GOSR1, GPAM, GPBP1L1, GPD1L, GPD2, GPR160, GPSM2, GPSM3, GRK3, GSE1, GTF3C4, GTPBP10, GTSE1, GULP1, H2AC11, H2AZ1, H2AZ2, HACD2, HASPIN, HBP1, HEATR1, HECTD2, HELZ, HEXB, HIPK1, HIPK2, HIVEP2, HJURP, HLTF, HMBOX1, HMGB2, HMGN1, HMGN2, HNRNPA3, HNRNPH3, HNRNPUL1, HOOK3, HOXA6, HS2ST1, HSD17B12, HSPA13, HSPA5, HUWE1, HYOU1, ICMT, IDE, IER3IP1, IFNAR1, IFT22, IFT56, IFT70A, IGF1, IGF2BP3, IGF2R, IGFBP7, IKZF2, INCENP, INSR, INTS6, IPMK, IPO11, IPO5, IQGAP3, IRF2BP2, ITGA6, ITGAV, ITGB5, JADE1, JMJD1C, KBTBD6, KCTD18, KDM3A, KDM3B, KDM5A, KDM7A, KIDINS220, KIF11, KIF14, KIF15, KIF1B, KIF20A, KIF20B, KIF21A, KIF23, KIF24, KIF27, KIF2C, KIF3A, KIF3B, KIF5B, KIFC1, KLF10, KLF5, KLHL9, KMT2A, KMT2C, KMT5B, KNL1, KNSTRN, KPNA4, KRAS, KSR2, LAMC1, LAMP1, LATS1, LBR, LCLAT1, LCOR, LCORL, LHX9, LIMD1, LIMS1, LIN7C, LMAN1, LMTK2, LNPEP, LPGAT1, LPP, LRP1, LRP6, LRPPRC, LRRC37A3, LRRC8B, LTBP2, LUZP2, LYRM7, LYSMD3, MACF1, MAD2L1, MAGT1, MAK16, MAML3, MAN1A1, MAN1A2, MANF, MAOA, MAP1B, MAP3K20, MAP4K5, MAP9, MARF1, MARK4, MAVS, MBNL1, MBP, MBTPS1, MBTPS2, MCCC2, MCU, MDC1, MDM2, MDM4, MDN1, MED13, MED13L, MEF2A, MEGF9, MELK, METTL21A, MFAP3L, MFSD6, MGA, MGAT2, MGAT4A, MIB1, MICAL2, MIER1, MIGA1, MKI67, MMADHC, MMD, MME, MMGT1, MMP16, MMS22L, MND1, MPV17L, MRPS35, MSL2, MTAP, MTDH, MTF1, MTFR1, MTHFD1L, MTHFD2, MTMR12, MTMR4, MTMR6, MTR, MYBL1, MYO1E, NAA30, NAA50, NAALADL2, NAT2, NBEAL1, NCAPG2, NCAPH, NCBP1, NCKAP1, NCOA1, NCOA6, NCOR1, NCSTN, NDC1, NDFIP1, NDRG1, NEDD1, NEIL3, NEK2, NEMP1, NEURL1B, NF1, NFAT5, NFE2L1, NFE2L2, NFIA, NFIB, NFXL1, NIPBL, NIPSNAP2, NMU, NR1D2, NR2C2, NSD1, NSD2, NSD3, NUAK1, NUBPL, NUDT12, NUF2, NUP153, NUP155, NUP160, NUP50, NUP54, NUS1, NXPH4, OCLN, OIP5, OR51E2, OSBPL8, OSTC, OTUD4, PABPC1, PANK2, PANK3, PAPOLA, PAPOLG, PAQR3, PARD6B, PARP1, PBK, PBX1, PCBP2, PCM1, PDE12, PDE4D, PDIA4, PDIA6, PDP1, PDS5B, PECR, PEX5, PGAM1, PGAP1, PHACTR2, PHACTR4, PHC3, PHF3, PHF6, PHIP, PIF1, PIGK, PIK3C2A, PLA2G12A, PLEKHB2, PLEKHM3, PLK1, PLK4, PNPO, POC1A, POGZ, POLK, POLQ, POMK, POU2F1, PPARGC1B, PPIP5K2, PPP1CB, PPP1R10, PPP1R2, PPP2R1B, PPP6C, PPRC1, PRC1, PRELID3B, PRKAA1, PRKAA2, PRKAR1A, PRKCSH, PRKD3, PRPF8, PRR12, PRR14L, PRRC1, PRRC2B, PRSS54, PRTG, PSME4, PSRC1, PTAR1, PTCD2, PTER, PTGER3, PTGES3, PTMA, PTMS, PTP4A1, PTPN14, PTPN4, PTPRG, PTTG1, PUM1, PUM2, PURA, PURB, RAB14, RAB21, RAB27B, RAB33B, RAB8B, RABGAP1, RACGAP1, RAD21, RAD23B, RAD51AP1, RAD54L2, RANBP2, RBM12B, RBM27, RBM3, RBM47, RBM7, RBSN, RC3H1, RC3H2, RCC2, RCN1, REEP3, REEP4, REST, RFC3, RFX3, RFX7, RHBDD1, RICTOR, RIF1, RLF, RLIM, RNF11, RNF141, RNF145, RNF168, RNF169, RNF213, RNF38, RNFT2, RO60, ROCK1, RPE, RPS6KA6, RREB1, RSF1, RTKN2, RTN3, RTN4, SACK1D, SACM1L, SAP130, SASS6, SBF2, SBNO1, SCAI, SCAMP1, SCML2, SEC16A, SEL1L, SELENOI, SEMA3B, SENP5, SENP6, SENP7, SEPHS1, SEPSECS, SETD1B, SETD2, SETD7, SETX, SEZ6L2, SF3A2, SF3B4, SGCB, SGO1, SGO2, SGPL1, SHCBP1, SIX4, SKA1, SKA3, SKAP2, SKIC3, SKIL, SLC12A2, SLC19A2, SLC1A5, SLC25A36, SLC26A2, SLC29A3, SLC2A13, SLC30A6, SLC30A7, SLC33A1, SLC35D2, SLC35E2B, SLC35F5, SLC36A4, SLC38A1, SLC38A2, SLC44A1, SLC4A4, SLC4A7, SLC5A3, SLC6A20, SLC71A1, SLC7A1, SLC7A11, SLC7A5, SLC9A6, SLK, SLX4IP, SMAD2, SMAD4, SMAD5, SMARCA5, SMC1A, SMC2, SMC3, SMG1, SNRNP48, SNX4, SOCS4, SOCS5, SOCS6, SOCS7, SORL1, SORT1, SOS1, SP1, SPAG5, SPAST, SPATA6, SPC25, SPEN, SPIN4, SPOCK1, SPOPL, SPRED1, SPRED2, SPTB, SPTY2D1, SRCAP, SREK1, SREK1IP1, SRFBP1, SRP9, SSR1, SSR3, SSRP1, SSU72, SSX2IP, STAG1, STAG2, STEAP2, STIL, STK38L, STMN1, STRN, STT3B, STYX, SUCO, SUSD6, SYNC, SYNCRIP, SYPL1, SZT2, TAB2, TAB3, TACO1, TANC1, TANC2, TAOK1, TBC1D16, TBL1X, TBL1XR1, TCTN1, TCTN2, TDG, TDRD1, TENM2, TET2, TEX22, TFPI, TGFBR1, TGIF1, TGOLN2, THADA, THAP5, THOC5, THRB, TIA1, TICRR, TIMMDC1, TJP1, TLK1, TMED10, TMED2, TMED5, TMEM106B, TMEM123, TMEM170B, TMEM181, TMEM185B, TMEM209, TMEM33, TMEM38B, TMEM41B, TMEM64, TMPO, TMTC3, TNKS, TNKS2, TNPO1, TNRC18, TNRC6B, TOGARAM1, TOMM20, TOP2A, TOP2B, TOX3, TP53, TP53BP1, TP53BP2, TP53INP1, TPPP, TPR, TPX2, TRAPPC10, TRIM13, TRIM23, TRIM33, TRIM59, TRIP11, TRIQK, TRMT112, TRMT1L, TROAP, TRPS1, TRRAP, TSNAX, TTC33, TTC39C, TTK, TXNDC16, TXNIP, UAP1, UBA2, UBE2B, UBE2C, UBE2D2, UBE2K, UBE4A, UBL3, UBR3, UBR4, UBR5, UBXN7, UGGT1, UHMK1, UHRF2, ULBP2, UNC13B, UNC45A, USF3, USP10, USP24, USP34, USP37, USP38, USP40, USP45, USP6NL, USP9X, VCPIP1, VEZF1, VMA21, VPS13C, VPS13D, WAC, WASF2, WDR36, WEE1, WIPF2, WNT5A, XBP1, XIAP, YES1, YTHDC2, YTHDF3, ZBTB10, ZBTB20, ZBTB37, ZBTB38, ZBTB40, ZBTB41, ZBTB44, ZBTB6, ZBTB8A, ZC3H12C, ZC3H13, ZC3H4, ZC3H6, ZC3HAV1, ZCCHC2, ZCCHC7, ZDBF2, ZDHHC17, ZDHHC20, ZER1, ZFHX3, ZFHX4, ZFP1, ZFP36L1, ZFP62, ZFX, ZIC5, ZKSCAN8, ZMAT3, ZMPSTE24, ZMYM1, ZMYND11, ZMYND8, ZNF100, ZNF141, ZNF142, ZNF148, ZNF207, ZNF217, ZNF260, ZNF264, ZNF281, ZNF292, ZNF318, ZNF33A, ZNF33B, ZNF417, ZNF432, ZNF462, ZNF493, ZNF518A, ZNF518B, ZNF557, ZNF561, ZNF562, ZNF570, ZNF585B, ZNF592, ZNF608, ZNF614, ZNF615, ZNF623, ZNF644, ZNF648, ZNF652, ZNF670, ZNF678, ZNF704, ZNF708, ZNF765, ZNF770, ZNF772, ZNF780B, ZNF800, ZNF805, ZNF81, ZNF836, ZRANB2, ZSCAN22, ZYG11B

Column: supp_gkv1528_nar-02930-x-2015-File004.xlsx-Table_S2A-Unnamed_3
Caption: SUPPLEMENTARY DATA
Genes (1120): AAMP, ABAT, ABCB8, ABCC10, ABCF3, ABCG1, ABHD11, ABLIM3, ABT1, ACAA1, ACAD9, ACADM, ACADS, ACAP3, ACAT1, ACAT2, ACBD5, ACBD6, ACSM1, ACSS2, ACTR1B, ACTR6, ADCK5, ADPRS, ADRB2, AFMID, AGBL5, AGFG2, AGK, AK1, AKAP8L, AKR1C3, AKT3, ALDH1A3, ALDH3B2, ALDOC, ALKBH6, ALKBH7, ANAPC11, ANKH, ANO8, ANTKMT, AP1S1, AP2S1, APCDD1, APEX2, APOL3, APPL2, ARF5, ARHGAP27, ARHGAP45, ARHGEF1, ARHGEF16, ARHGEF26, ARHGEF3, ARL16, ARL2, ARL6IP4, ARMC6, ARPC3, ARV1, ARVCF, ASB13, ASB6, ATAD3A, ATAD3B, ATG4B, ATOH8, ATOX1, ATP10D, ATP1B3, ATP2A1, ATP5F1E, ATP5MC1, ATP5MC3, ATP5ME, ATP5MG, ATP5MJ, ATP5MK, ATP5PF, ATP6V0B, ATP6V0E1, ATP6V0E2, ATP6V1E1, ATP6V1F, ATP6V1G1, ATPAF1, ATPAF2, AVPI1, B2M, BABAM1, BAIAP2, BARX2, BAX, BBLN, BBS2, BCAR1, BCAS1, BCAS4, BCL2L12, BCL7B, BDH1, BICDL1, BIK, BIN3, BLOC1S4, BLVRA, BNIP1, BOC, BOLA3, BRD9, BRI3, BTBD6, BTG2, BZW1, C15orf61, C16orf89, C1QTNF3, C1orf115, C1orf116, CACNA1G, CACNA2D2, CAMK1, CAPN10, CAPN2, CAPRIN2, CARD14, CARS2, CASP9, CCDC107, CCDC167, CCDC85B, CCM2, CCND3, CCNL2, CCS, CD34, CD82, CDAN1, CDC34, CDC42BPG, CDC42EP3, CDIPT, CDK10, CDK9, CDKN2A, CETN3, CFAP68, CGN, CHCHD1, CHD1L, CHFR, CHMP4B, CHST2, CIAO2B, CIAO3, CITED2, CKB, CLN5, CLNS1A, CLTA, CLTB, CMAS, CMC4, CMPK2, CNFN, CNGA1, CNP, COA6, COL18A1, COL6A1, COLEC12, COMMD5, COMMD6, COMMD7, COMT, COMTD1, COPRS, COPS5, COPS7A, COQ6, CORO1B, CORO2A, COX14, COX17, COX4I1, COX5A, COX5B, COX6A1, COX6B1, COX6C, COX7A2, COX7B, COX7C, COX8A, COXFA4, CPE, CPQ, CPSF1, CPSF4, CPT2, CPTP, CRADD, CRB3, CREB3L4, CREM, CROCC, CROT, CRY2, CRYL1, CRYM, CRYZL1, CSPG5, CSRNP1, CSTB, CTNNBIP1, CTSF, CTSH, CUTC, CWC15, CXXC5, CYB5B, CYB5R3, CYTH1, CZIB, DAPK2, DBI, DBNL, DCUN1D5, DCXR, DDHD2, DDO, DECR2, DEGS1, DGAT2, DGCR6, DGKQ, DGLUCY, DGUOK, DHCR7, DHDDS, DHRS1, DHRS11, DHRS7, DIO3, DIPK1A, DMAC1, DNAJC12, DNAJC30, DNPH1, DOHH, DPF1, DPM3, DPP7, DTD1, DUS1L, DUSP1, DUSP10, DUSP14, DUSP2, DUSP23, DUSP28, DUSP3, DUSP7, DYNC1I1, DYNLL2, DYNLRB1, DYNLT1, E2F4, E4F1, ECHDC2, ECHDC3, ECI1, ECI2, EEF1D, EEPD1, EGLN3, EIF1B, EIF2AK3, EIF4A2, EIF6, ELF3, ELMO3, ELMOD3, ELOB, ELOVL6, ELP4, ELP6, EMC10, EMC3, EML2, ENDOG, ENGASE, ENHO, ENPP5, ENTREP2, EPHA1, EPHX2, EPN3, EPS8L2, ETFDH, EVI5L, EXD3, EXOSC3, EXOSC7, EYA2, FAAH, FAAP100, FAM111A, FAM131A, FAM162A, FAM174C, FAM32A, FARS2, FASTK, FASTKD3, FBXL12, FBXL15, FBXL8, FBXO2, FBXW5, FBXW9, FDFT1, FDX1, FDX2, FECH, FHOD3, FIG4, FIS1, FKBP3, FOXH1, FPGS, FRAT2, FRMD6, FRMD8, FRS3, FTL, FUNDC2, GABARAPL1, GADD45G, GADD45GIP1, GALE, GALNT10, GALNT18, GALT, GARNL3, GATA6, GATD3, GCA, GCDH, GEMIN7, GET4, GFUS, GGCT, GHR, GIPC1, GJB1, GJD3, GLI4, GLYATL1, GNB2, GNG7, GOLGA7, GPC6, GPER1, GPN1, GPNMB, GPR157, GPR158, GPS1, GPX1, GPX4, GRAMD1C, GRHPR, GRID2IP, GSC, GSS, GSTA4, GSTK1, GSTM3, GTF2B, GTF2F2, GTF2H4, GTF2H5, GUK1, H2BC12, HADHB, HAGH, HAGHL, HEBP2, HELQ, HELZ2, HENMT1, HERC5, HES4, HEXD, HEY1, HIBADH, HIGD2A, HINT1, HMGN3, HMOX1, HMOX2, HOXC4, HPF1, HPN, HPS6, HSBP1, HSBP1L1, HSD3B7, HSPA4L, HSPB8, HSPBAP1, IAH1, ID1, ID2, ID3, IDH3G, IDI1, IDUA, IFRD2, IFT25, IFT46, IGSF8, IKBKE, IL11RA, IL17D, IL17RC, IL6R, IMMP2L, IMPDH1, ING5, INO80C, INPP5A, INTS12, IPO13, IQGAP2, IRF3, ISG15, ISOC2, IVD, IZUMO4, JAKMIP1, JOSD2, JUNB, JUND, KAZN, KCNIP3, KCNK13, KCNS3, KGD4, KHDRBS3, KIFC3, KLC1, KLC2, KLF15, KLF6, KLHDC8B, KLHL12, KLHL17, KLHL20, KRT8, KRTCAP3, KYAT1, LACTB, LAGE3, LAMTOR2, LAMTOR5, LARGE1, LDHD, LDLR, LDLRAP1, LENG9, LIN7B, LIPT2, LLGL2, LMF1, LPCAT3, LRCH4, LRFN2, LRFN4, LRRN1, LRWD1, LSM10, LSM14B, LSM6, LSM7, LSS, LTBR, LTC4S, LUC7L, LYN, LYPLA2, LYPLAL1, MACROD1, MAD2L1BP, MAN2C1, MAP3K14, MAP3K6, MAP3K8, MAPK15, MAPRE1, MAPRE2, MB, MCAT, MCCC1, MCF2L, MEA1, MEAK7, MECR, MED11, MED31, METRN, METTL17, MFF, MGMT, MGST3, MIB2, MICA, MICALL2, MICOS13, MICU2, MIER2, MIGA2, MLPH, MLXIPL, MLYCD, MMP24, MNAT1, MOCS1, MON1A, MOV10, MPC1, MPDZ, MPP3, MPST, MPV17, MRI1, MRM2, MRPL13, MRPL16, MRPL17, MRPL20, MRPL28, MRPL33, MRPL34, MRPL36, MRPL38, MRPL39, MRPL41, MRPL46, MRPL52, MRPL53, MRPL54, MRPL55, MRPL57, MRPL58, MRPS11, MRPS21, MRPS22, MRPS24, MRPS26, MRPS34, MSRB2, MTERF2, MTHFS, MTIF3, MTX2, MVD, MVK, MXD4, MYL12A, MYL6, MYLIP, MYO1B, MYRIP, MZT2B, NAA38, NADK, NAGK, NANP, NAPRT, NCKIPSD, NDN, NDRG3, NDUFA1, NDUFA10, NDUFA11, NDUFA12, NDUFA3, NDUFA6, NDUFA7, NDUFAF1, NDUFAF8, NDUFB1, NDUFB2, NDUFB3, NDUFB6, NDUFB7, NDUFB8, NDUFS2, NDUFS4, NDUFS5, NDUFS7, NDUFV2, NECAB3, NECAP2, NECTIN4, NEDD9, NENF, NEU1, NFKBIA, NFKBIE, NFS1, NGLY1, NHERF1, NIT2, NKX3-1, NLRC5, NLRX1, NMB, NME3, NOL3, NOP10, NOS3, NOXA1, NPC2, NPDC1, NPEPL1, NQO1, NRBP1, NRXN1, NSMF, NT5C, NT5DC1, NTHL1, NUDT14, NUDT16, NUDT16L1, NUDT18, NUDT22, NVL, OGG1, ORAI3, ORMDL2, OSBPL5, OST4, OSTF1, OXLD1, P2RX4, P3H2, PACSIN1, PAQR4, PARK7, PARP10, PASK, PC, PCBD1, PCBD2, PCBP4, PCSK7, PCYOX1L, PCYT2, PDCD5, PDE6D, PDHA1, PDHB, PDRG1, PDZD11, PEBP1, PEX10, PEX14, PEX16, PEX2, PFDN5, PFKL, PGAP6, PGBD5, PGM2, PGM2L1, PGP, PHLDA3, PHPT1, PICK1, PIK3IP1, PIM1, PIM2, PIN1, PIP4P1, PISD, PKN3, PKP3, PLA2G4F, PLCB2, PLCB3, PLCG2, PLD2, PLEKHF1, PLEKHH3, PMM1, PNPLA7, POLE4, POLG, POLR2L, POLRMT, POP5, POPDC1, PPA2, PPFIA3, PPFIBP2, PPIH, PPM1F, PPM1H, PPOX, PPP1R12C, PPP1R7, PPP4C, PPP6R2, PPT2, PRADC1, PRDM4, PRDX2, PREP, PRKAR1B, PRKCH, PRPF19, PRSS22, PRSS23, PSEN2, PSKH1, PSMB10, PSMD9, PSME1, PSME2, PSMG1, PSTK, PTGR1, PTK2B, PTPMT1, PTPN21, PTRHD1, PUS1, PYGL, PYM1, QDPR, QTRT1, RAB25, RAB32, RAB40B, RAB40C, RAB9A, RABEP2, RABIF, RABL3, RAC3, RAI14, RALB, RAMP1, RAP1B, RAP1GAP, RASGEF1C, RASSF2, RASSF7, RAVER2, RBM23, RBMX2, RBX1, RCAN2, RCBTB2, RCC1L, RDH12, RELL2, RETREG1, REX1BD, RGS10, RHBDF1, RHOB, RHOC, RHOD, RHOT2, RHOU, RHOV, RHPN1, RHPN2, RILP, RMDN3, RNASEH2C, RNF7, ROGDI, ROR2, RPL11, RPL13, RPL23, RPL24, RPL26, RPL26L1, RPL27A, RPL29, RPL30, RPL31, RPL32, RPL34, RPL35, RPL36, RPL37, RPL37A, RPL38, RPL39, RPL41, RPL6, RPL9, RPP25L, RPS12, RPS13, RPS14, RPS15, RPS15A, RPS19, RPS19BP1, RPS20, RPS21, RPS24, RPS27, RPS27A, RPS27L, RPS29, RPS4Y1, RPS6KB2, RPS8, RRAGB, RRAS, RRP36, RRS1, RSAD1, RTL8C, RTN1, RTTN, RUFY4, RUNDC3A, RWDD1, RXYLT1, S100A11, SAT1, SCAND1, SCARF1, SCGB1D2, SCN2A, SCN4B, SCO2, SCP2, SCRN2, SCUBE2, SCYL1, SCYL3, SDHB, SELENBP1, SELENOH, SELENOP, SERF2, SERINC2, SERTAD1, SERTAD3, SF3B6, SFT2D3, SFXN3, SFXN5, SGSH, SGSM3, SHB, SHMT1, SIK1, SIN3B, SIRAL2, SIRT2, SIRT7, SIVA1, SKIC8, SKOR1, SLC10A3, SLC20A1, SLC25A12, SLC25A22, SLC25A28, SLC25A29, SLC25A30, SLC25A4, SLC27A2, SLC29A2, SLC2A4RG, SLC2A6, SLC33A2, SLC36A1, SLC37A1, SLC39A13, SLC44A3, SLC52A3, SLC61A1, SLC75A1, SMAD6, SMAP2, SMARCD2, SMCO4, SMDT1, SMIM20, SMIM29, SMUG1, SNAPC3, SNAPIN, SNRNP25, SNRPN, SNX1, SNX21, SNX25, SNX3, SNX7, SOD1, SORD, SP100, SP110, SPAG7, SPAG8, SPATA20, SPDEF, SPECC1, SPG7, SPON2, SPOUT1, SPR, SQOR, SRA1, SRCIN1, SREBF1, SRP14, SSBP4, SSH3, ST3GAL3, ST3GAL5, STARD5, STAT2, STBD1, STK16, STK25, STMN3, STN1, STRADA, STUB1, STX18, STX3, STX4, STYK1, SUCLG2, SULT1A1, SUOX, SUPT4H1, SUSD4, SYCP3, SYNE4, SYNGR2, SYNM, SYTL2, TAF11, TAF1C, TAF6L, TAMALIN, TAOK3, TAP1, TARS3, TBC1D10A, TBC1D2B, TBCB, TBKBP1, TBX3, TCEAL3, TCEAL4, TCF25, TDRKH, TECPR1, TEF, TELO2, TEPSIN, TERF2IP, TESK2, TEX264, TFAP2C, TFEB, THAP7, THAP8, THOP1, TIMM13, TIMM8B, TLE6, TLL2, TM2D1, TMBIM4, TMC6, TMCC1, TMED3, TMED9, TMEM117, TMEM120A, TMEM126A, TMEM126B, TMEM132B, TMEM134, TMEM141, TMEM147, TMEM14B, TMEM14C, TMEM158, TMEM184A, TMEM219, TMEM256, TMEM259, TMEM266, TMEM51, TMEM53, TMEM54, TMEM62, TMPRSS2, TNFRSF25, TOM1, TOM1L2, TOMM5, TOMM6, TOMM7, TOP3B, TOR2A, TP53I13, TPK1, TPM1, TPP1, TRAFD1, TRAM1L1, TRAPPC3, TREX1, TRIM26, TRIM3, TRMT2A, TRNAU1AP, TRNT1, TSEN54, TSPAN31, TSPAN5, TSPAN8, TST, TTC38, TTC8, TTLL12, TUBA4A, TUBB2A, TUBG2, TUSC2, TXN2, TXNDC17, TXNL4A, TXNRD2, TXNRD3, TYRP1, UAP1L1, UBA52, UBC, UBE2QL1, UBL5, UCKL1, ULK3, UNC5A, UQCC2, UQCC3, UQCC5, UQCC6, UQCR10, UQCR11, UQCRB, UQCRH, UQCRQ, UROD, UROS, USP43, UXS1, VAMP3, VAMP8, VBP1, VIM, VPS16, VPS25, VPS28, VPS33B, WARS2, WASHC3, WDR77, WNT4, XKR8, YARS2, YDJC, YIPF1, YJU2B, ZBTB7A, ZC3H12A, ZCCHC24, ZCCHC3, ZCCHC9, ZDHHC12, ZDHHC14, ZDHHC18, ZFP36, ZFYVE21, ZFYVE28, ZG16B, ZMYM3, ZNF428, ZNF433, ZNF438, ZNF503, ZNF512B, ZNF513, ZNF672, ZNF688, ZNF692, ZNF787, ZNF823
